Paper: PMC11059082
Source: Rummagene, which extracts columns of genes from supplementary tables. Genes are given as human symbols even where the study used another organism, and not in the table's order.

Column: Table2.XLSX-A_DEG_List-Symbol
Genes (278): CLTCL1 CLYBL TSPAN31 NPLOC4 ELAC2 ABRA SLC45A4 C5orf15 CAMK1D SESN3 SARM1 PAQR9 DCTPP1 NOG TM7SF3 AMER1 KAT7 ZPLD1 TTLL1 MARK2 ORC5 TPPP3 RAB3D CCM2 NIT1 ANKRD6 TUBG1 TRHR EHD1 TRMT10A ATP11C PCGF1 STYK1 SACK1D PTPRR LGI2 PXDNL TSPAN18 PI4K2A ZNF521 EML4 ANO4 CLCN5 CHD4 HTT PPP5C CCDC85B PTCHD4 MAPK8IP3 B3GALT5 TMEM267 SYNDIG1L TRMT2B LMOD3 CSGALNACT1 DRG1 GPCPD1 UNC119 TTL C11orf87 CADM3 PLCD4 VIPR2 CHRNB2 CORO2A TACR1 PRMT5 CDK5 RXRG NAXE PPP3CB IGSF21 PCYT1B GPR85 PITRM1 RCOR1 ZNF138 CDK7 HS3ST1 MPI SLC43A2 PSMD13 TPGS2 TRPC5 CCDC184 FAM220A HECW1 IMPDH1 BRINP3 CRYBB1 ACTR1A USP8 EFNA5 TMEM203 RRP12 SLITRK1 ARHGEF25 BCO2 OSBP ZNF233 PGP PSMC3 CARS2 USP46 GABRA5 ELAVL3 SCYL1 RETREG3 STMN2 CDC34 AMN1 DPM2 FLOT1 SPA17 LRP12 VGLL3 ECEL1 TUBA1C RNF26 MSRB1 GFUS MADD POMGNT2 ZMAT4 SLC9A8 HTR7 SEMA6A SCAMP3 PIGN PQBP1 SNUPN CC2D1B AHSA1 TUBB GRIK4 STUB1 TMEM120A TBCB MTUS2 MRPL58 CHEK1 TTC5 PRUNE2 LRP8 NOA1 SANBR NRP1 SLC39A13 PPEF1 NT5C3B TRIP13 ANO3 HSPB7 WASF1 DCTN1 PAPPA FAM171A1 CDC37 C6orf136 OLFM3 PPP1R17 ERI3 ENTPD3 TM9SF4 TRIM36 NEFL DNAJC11 KLK7 KCNA1 SLC16A14 RNFT2 LDAF1 MED12L XRCC6 TAPT1 EXT2 FOXRED1 TMX2 DCXR ASPHD2 SRD5A3 SLC7A8 LRRC4C LDOC1 AP2A1 BRF2 MRPL37 SLC35B3 SLITRK4 ISOC1 RPRM PEMT SNRNP48 USP13 SLC35A4 CCDC110 SSX2IP C8orf34 LRRC8A KLC4 CCDC158 SENP8 TSC22D3 PFKP CFAP46 SLC35D3 C1orf216 EPS15L1 LINGO4 DMAC2 RIMS1 UTP14A MAPRE2 HUWE1 KCNN1 PRMT6 TIGAR VPS26B CDC20B UBE2O TUBB4B EIPR1 CLDN1 PDE3B PRKCQ GPR22 ARHGAP35 UBE3C PRKCZ ABCD2 C12orf76 PGAP4 ZFPM2 AKT3 PRPF4 APEH FXR2 TSPAN33 FLII ANKRD50 CBL SLITRK3 ANO5 CNTN6 SORCS3 ACP2 NLK SSBP2 PSMB6 CIAPIN1 COMMD7 ACAD8 TENM3 CRK NSFL1C CCSER1 COPS7A MCAT DDX56 EIF3B CDKN3 TNS1 FSD1 SUSD2 CAPN5 NTNG2 WASHC3 SEMA3A TUBGCP2 MAN1B1 EML1 FBXO9 ACADVL INPP4A ALKBH6 GPR162 TMEM59L GOLGA2

Column: Table2.XLSX-H_DO-Symbols
Genes (20): EML1 DCTN1 TUBG1 TACR1 CLDN1 NEFL PITRM1 PAPPA SLITRK1 NOG KAT7 PIGN STMN2 ZFPM2 EXT2 UNC119 CDK7 TRIP13 ANO5 SPA17

Column: Table2.XLSX-Q_RNAInter-Protein
Genes (199): RPL17-C18orf32 SRCAP WNK3 POLRMT RRP1 GRAP BCAN WIZ RBM24 PLSCR1 NOP58 CDC5L SALL2 POGK SYT17 ILF2 LOC102724594 SLC51A IL15 PRR33 RSPH6A ZNF521 HNRNPH2 C4B ATAD2B GC MARCHF10 ZBTB47 ARHGEF25 NFIX AAMP KCNH5 DNAI3 ANKRD36B ANKIB1 PROM2 MTHFS PCDHB15 PPIP5K1 SLC24A1 GOLGB1 IRX6 CENPQ ATP7B IL1R1 TRIM41 EXOSC9 PDE3A CHD1L RBM25 CCDC136 PNISR PER1 SETDB2 COL3A1 RBFOX2 EIF4A2 SPINK5 ATP6V1A RBFOX3 CCER1 LMNB1 ANKRD18A ZBTB40 SP8 TRIM35 APBA3 THSD7A FLAD1 LNPK BSDC1 COL24A1 TMPO SLC5A1 PRELP PALM2AKAP2 LRATD2 DKC1 RPGR CCDC27 RNF123 GMPS TSR2 RBFOX1 SMARCC1 PELP1 SBF2 BTBD8 LRP5 INSYN2A LRRC37A NINL ONECUT3 MROH2B EXOC6 GOLGA6L2 NRXN2 BCOR TNS1 DCAF8L1 POLR3GL RFC4 TCP11L2 NGLY1 CCDC146 CNBP QSER1 NUCB1 ATP2B3 PLIN1 KDM2B ELAVL1 RBM6 NCBP3 RGPD4 ERICH6 CABP2 PABPN1 LPIN2 NGEF SBNO2 BAZ1A SMC5 UTRN PTF1A RGPD3 DIAPH1 CNBD1 KRT27 ZPR1 USP35 SMARCA4 PUM3 ZNF326 RNF181 FUS SRSF8 RIPK4 ESRP1 TFCP2 MBNL1 BCL11B RARS1 BCAR3 CAMTA2 DNAAF9 CRBN FBXO33 SCN7A STYK1 FRAT1 ARHGEF18 CAVIN4 COL23A1 EIF4G1 AKT1S1 KCNA3 TMF1 TAF1L NLRP3 EIF4G2 TESK2 TBC1D9B PPP1R1B APAF1 GRAPL CNGB1 ZC3H4 ZEB1 HNRNPK SRSF9 BICDL1 VGLL2 FGFR2 PUS7 PDE8B HMGB2 UBR3 PDE4A AK7 BICRA IQSEC3 CAMKK2 METTL24 RCAN3 SERPINB2 DEFB132 ADAMTS8 BRWD3 CIAO1 HELB ACSBG1 EN1 MYT1 HNRNPF RUNDC1 PLEKHF1 TRIM37 CCDC24

Column: Table3.XLSX-A_DEG_List-Symbol
Genes (147): LUZP2 HPSE2 GAS7 CCND2 PSD2 CD44 GAB2 RPS11 HDGFL3 SHISA6 PHLPP1 SERPINB6 NECTIN3 C3AR1 DHRS3 TIGD7 IFIT2 HMGB2 SND1 NCF2 SOAT1 COX7A1 HVCN1 FGL2 VCAN COL12A1 NT5E SYT17 FUT9 ZFP36L1 CDH11 NDNF LRCH3 TNRC6C HAVCR2 APLNR PHF12 CLIC5 ABCA1 LRIG1 IGSF6 RPS6 BBOX1 RFTN2 SLC14A1 RHOC CD86 PHC3 ZNF577 MED13L RASGRF2 PDPN PARP14 OSBPL11 ETNPPL UACA RPL38 CP LASP1 EVI2B SPX TJP2 TNFRSF1A DDR2 SCMH1 AHCTF1 B2M WWTR1 CDK2 HERPUD2 GPNMB CYBB XRN1 AIF1 IFI16 CLDN11 RND3 GIMAP4 SERPINA3 ABHD4 MAPK4 SSPN GOLIM4 LAMA2 CHI3L1 ZC3H6 MYO1E AQP1 NEDD9 APBB1IP PECAM1 SLC2A1 TGFBI CBFB MTMR11 OLR1 RPL27 EMP1 NKTR MARCHF3 SMOC1 C3 DOCK4 CXCR4 TCIM HCLS1 RGS1 ASXL1 FN1 C1orf162 DAPK1 TXLNG MEF2C ZNF532 THBS2 CCL2 REEP3 DSC2 ABCC9 MLC1 MLH3 FBLN5 PADI2 MAN2A1 SRGN TMT1A BTG2 IFIT3 AQP4 DUSP22 LGR4 STOM CD93 CD163 TYROBP DTNA F3 NCKAP1L ELK4 EPB41L2 ANGPT1 CEMIP EMP2 ELK3 BGN TBC1D1 SGK1

Column: Table3.XLSX-Q_RNAInter-Protein
Genes (107): ARID1B SLC25A45 RBM24 CPEB1 ZFYVE1 LMX1A RALYL YAP1 RBMS2 YBX1 AURKA EPHA8 SPO11 ANKRD66 TCEAL2 CTPS1 PYGL PABPN1L ADAR HMGCL C1orf232 RBM38 HNRNPD CSNK1G3 CPEB2 SMIM14 FUS AQP9 SRSF11 ENOX1 PIRT SNRNP70 IGF2BP3 KHDRBS3 PTPRR PTBP3 LRRC61 MAGEE1 GIMD1 GLT6D1 TDRD6 KANSL1 ELAVL1 SRSF10 RBM41 ANKHD1 NME1 EID2B DAZ3 RASGRP1 TNFRSF10C PRR3 RBM22 U2AF2 HNRNPK KHDRBS1 TIA1 CELF1 PABPC5 PCBP2 NLGN3 ZG16B TMEM275 TRA2A DAZAP1 IGF2BP1 CELF5 IL17C CPEB4 PRRT3 PABPC1 KHDRBS2 FUBP1 YTHDF2 CDKN3 SLC4A1 PUF60 YKT6 APOBEC3B TP53 SHB ZFP36 LRP4 FUBP3 STC1 PIAS2 BLK LYSMD3 PABPC3 SF3B4 HNRNPA0 ZNF711 GPR63 HACD3 UCKL1 RBMS3 SDC3 PABPC4 CABIN1 G3BP2 CLDN7 SAP25 ALPI PIH1D2 RBM47 NOVA1 YBX2

Column: Table4.XLSX-A_DEG_List-Symbol
Genes (195): RNF26 ATP11C MARK2 STYK1 SLC7A8 ZNF521 ZNF138 MADD HUWE1 MED12L BCO2 CFAP46 SNRNP48 PAQR9 ACP2 DNAJC11 NRP1 SSBP2 PRPF4 TRPC5 PAPPA ELAVL3 SLC45A4 RPRM TMEM120A C1orf216 SEMA3A PTCHD4 SCAMP3 VPS26B ACTR1A TACR1 ALKBH6 RCOR1 C11orf87 CSGALNACT1 TBCB LINGO4 NPLOC4 ZFPM2 ACAD8 SNUPN TNS1 SSX2IP GABRA5 PEMT SUSD2 DCTPP1 FXR2 SPA17 MCAT LGI2 TTL TTLL1 SRD5A3 EML1 RNFT2 RXRG NTNG2 KCNN1 TPPP3 DDX56 PPP5C NOG CAPN5 ARHGAP35 SLC35A4 NLK B3GALT5 TMEM59L TM7SF3 AMN1 PRMT6 DCXR TMEM203 APEH EXT2 ANO5 SLC9A8 NAXE IMPDH1 CDC34 SLC16A14 PQBP1 TMEM267 CCSER1 ARHGEF25 CC2D1B CDC37 SACK1D CCM2 MAPRE2 COPS7A PITRM1 PSMC3 CLCN5 PPEF1 CORO2A FBXO9 PGAP4 LRRC8A ACADVL CDK5 LRP8 ZPLD1 SENP8 MSRB1 C8orf34 SLC35B3 CAMK1D PCYT1B ANO3 PRUNE2 VIPR2 SEMA6A AHSA1 CLDN1 SLITRK3 ELAC2 TUBB SARM1 KAT7 IGSF21 CDC20B STUB1 CDK7 MAN1B1 SCYL1 PFKP PI4K2A EFNA5 SORCS3 EHD1 SYNDIG1L TPGS2 RRP12 STMN2 HTR7 MRPL37 LRRC4C HECW1 ASPHD2 TSPAN31 GPR162 SLC43A2 SLITRK4 UNC119 KLK7 RIMS1 PPP3CB LDAF1 HSPB7 BRINP3 TSPAN33 AP2A1 CRYBB1 TRIM36 CCDC85B GRIK4 C6orf136 PSMB6 FLII MPI CDKN3 OSBP ECEL1 ANO4 SLITRK1 TUBB4B AMER1 ANKRD6 MAPK8IP3 FOXRED1 CLYBL RAB3D ERI3 LDOC1 CHD4 DPM2 GPR22 TRMT2B TIGAR NSFL1C ORC5 OLFM3 PRKCQ CADM3 WASHC3 FAM220A PRKCZ CLTCL1 TAPT1 USP13 CBL LRP12

Column: Table4.XLSX-H_DO-Symbols
Genes (22): TRPC5 CBL STMN2 CLCN5 PITRM1 TACR1 ZFPM2 CLDN1 EXT2 UNC119 KAT7 CDK7 CDK5 SLITRK1 PAPPA NOG EML1 SPA17 MARK2 ANO3 ECEL1 ANO5

Column: Table4.XLSX-Q_RNAInter-Protein
Genes (754): SASH1 CDK19 KIF13B SPATA31A6 PSMD14 NPHP1 STYK1 ABCC9 TIMM10 TFCP2 ANKRD18A RHPN1 CCDC57 BSDC1 TRIM41 RRP7A SBNO2 SPEF2 FAM9A AACS BCAR3 RIPK4 PTPN12 VIL1 DBNDD2 CDC42BPG XDH MAP3K5 EVC2 ZNF804B KIFBP IRS2 PLA2G12B FKBP8 ZNF316 GJD4 USP16 CRKL PAG1 CHMP4B KRT28 CTSW CCDC9B IFIT1 NARF CAVIN4 PHKA1 EIF5 HIBADH ARX PLSCR1 IQSEC2 BBOX1 RPS6KA4 GRAP FER1L6 C14orf93 ATP6V1A CACNA1S ANKIB1 IQSEC3 BCL11B NFE2L2 MXD3 LARGE2 EXOC5 TTC5 RBM24 SGIP1 MROH2B TGFB2 HIRIP3 AFF2 YTHDC2 SIL1 TRIM37 MPHOSPH8 EXOSC9 SCN7A PHF14 VPS37D DCAF8 ARHGEF1 DDX60 ANKRD36B NUCB1 PODXL2 RNF181 AMIGO3 TBC1D9B CNGB1 NOAZFP AK7 TRIM26 ANKRD2 COL4A5 POLA2 SOX1 CHIC1 PRR33 SLC27A3 ZC3H4 KCNQ5 GORAB MYO5A STAG3 TMOD3 LIN28B UBR2 KLHDC4 PSME4 SRGAP3 MYH7 COL1A1 ITPRID2 COL5A3 DOT1L INTS5 WWC3 GREM2 IL6ST RBFOX1 ZBTB7A HNRNPUL2 DALRD3 ZNF512B FAM161A GRIN3B BRCA1 GGNBP2 MYH14 TTLL5 UTRN GNAI3 POLD1 ERFE ZNF594 KIF16B LAMB2 RBM3 NBPF26 PLEKHG5 UBTFL1 PLPPR3 GJA3 TXNRD3 KRT27 LRRFIP2 BTAF1 PPEF1 CCDC8 ADRA2B C4B KIF1A PUS7 DOK7 ZNF804A FRAT1 TPTE2 NFIX CHD4 MTHFS RTF2 NOB1 USP17L1 GYG1 CSRNP3 SIRT1 SNRPA1 SUPT16H MVP TBC1D2B ERICH6 RARS1 SLC71A2 PDE4A ZNF784 PROM2 TOGARAM1 GML ZNF541 ADAMTS2 GPR101 ITGAE TM4SF1 TXNRD1 SBF2 LPIN2 ANKRD33B IARS1 RBM8A SLC4A9 WAPL CERS5 C4A GMPS XAGE2 C2CD5 FBXO33 LOC102724594 ATP1B4 CEP85 PDE3A IFIT5 UBN2 RFX5 FAM107B GPSM2 NBPF10 VGLL2 LRRC59 SLC5A1 WASL DNAJC10 LRRC4B GPR108 IGF2BP2 THSD7A PIP4K2A EIF4G1 GNAI2 TAOK3 BOLA2 HDAC1 NPM2 DDX19B CAMKK2 SRGN TAF7 KAT2B FKBP4 MTCL3 ARHGAP45 SOS1 ALDH1L2 IL1R1 GTF2E1 PCDHB15 PAPPA NLRP3 GNPAT CCDC27 IRX6 GC PODN ZEB1 ANKRD45 GRIPAP1 MSL1 CSF1R PARP10 TIAM2 GSTO1 RABL6 TOM1 MACO1 FUS LRRCC1 RTL5 NHS AFDN RTL9 KCNH5 BCL2L12 USPL1 DDX46 CHRND TRPC5 PNPLA7 SYNE4 DZIP1L UBR3 CXCL9 ACE GRIN2D SMARCA4 UTY ZNF772 DOCK2 CNNM1 ZNF34 HRC PALLD DNAJC2 ONECUT3 NUDT16 CCDC87 PRR5L MARCHF10 RAB11FIP3 MS4A1 TESK2 TRMT112 YTHDC1 ACSBG1 NPR1 PARP3 SBF1 INSYN2A KCNQ2 CD209 PPIL4 PCGF6 NIP7 BCOR LNPK ZKSCAN2 NEFL ZNF277 YY1 ZNRF3 BRWD3 GRAPL RUSC2 DPEP1 DDR1 SPTY2D1 PCBP1 ERVV-2 MTFR1L GPC2 COL3A1 TNRC6C NLRP10 DHX57 PDZRN3 ABCC11 DZIP3 PNPLA6 RPAP2 EYA2 SURF6 DCAF5 PDGFD BCL9 ESCO1 ITGA6 TAF7L NEUROD6 TBC1D16 PPIP5K1 ATP6V0A2 HNRNPK GPR153 POTEA NGEF RRP1 LRP2BP KIAA0825 TTLL11 CIAO1 SLC51A RGL2 EIF6 POLR3GL UFL1 CLEC4G PPIP5K2 LAMB4 CFAP410 BCAM DDN ZNF652 TMC4 RPGR PA2G4 STK32B RIPOR2 KIF6 CCNL1 ADGRB2 CANX CCDC152 PIM2 FAM177B FBXW7 TRAPPC14 APLP2 TAF1L IGHMBP2 TMPO DLEC1 DBNDD1 CLASRP C5 NEFM FKBP1A PCBP2 NISCH GTF2I CFAP251 TMX4 BICDL1 EAF2 YBX3 CERK MBNL1 MROH5 SMC5 SUCLG2 APAF1 USP17L4 SPON1 ALDH1B1 WTIP KDM2A CIAPIN1 ELAVL1 TBC1D22A NRXN2 AKT1S1 LRP5 RBFOX3 ATG3 CCDC146 FHDC1 ARHGEF25 RREB1 B4GALNT3 CEP126 CFAP20DC HACL1 RPL17-C18orf32 TNIP1 KAT6B CRY2 PLEKHF1 ZNF827 NBPF15 ITPRIP ZNF326 TAF1 LDHAL6A SEMA3E KDM2B AGBL3 CRAMP1 HMMR DNAAF9 TEX13A HOXA10 ILF2 TAF15 ZBTB40 LMBR1L COG6 TNN TRIM35 PPP1R1B COL23A1 CARMIL3 ITGB4 RBM22 PTGIS C1orf115 ANKRD36C KCNA3 A1BG ANKRD44 LTBP1 USP32 UTP25 FPGT-TNNI3K RASSF7 AOC3 NBPF14 NINL SPATA31F1 LRRC24 RXRB SRSF2 POLRMT GPT GGA1 GPR162 SSH3 ARHGEF18 RANGAP1 ZBTB12 DNAAF8 MEIS3 CRBN NTSR2 QSER1 ATF7IP HLF ARHGAP27 MAPK8IP3 CAMTA2 MAP3K12 NOP58 VSIG10 NCBP3 SMIM5 SRP68 RAI14 SIRT2 RSPH6A ASAP1 HNRNPL ATG9A ADORA1 CYP19A1 FAM89A RBM4B SNAP23 ATP8B2 HSPA1L CDC5L PRAM1 METTL24 TRAPPC3L FZD9 PABPN1 ZBTB1 PDE8B NGLY1 PTGER2 USP17L3 ARHGEF28 DENND2B BCS1L SLC24A1 RIMBP2 COL4A1 CHGA CCDC85A MAP3K15 MTCL2 JDP2 ABCF2 PTF1A UBE4A POLL COA1 MSH5 SPATA31G1 LMNB1 CCER1 RC3H1 NFKBIE ANKRD31 PCBP4 IL15 SYTL4 ESF1 RAB3GAP2 IPO8 RB1CC1 DNM1L EYA3 DUOX1 ERVV-1 KLRC4-KLRK1 WIZ ZNF831 BICC1 SYT17 KLRG2 SMARCA2 C10orf71 ATAD2 ATP7B HELB SNED1 EXOC6B FYB1 MEX3C HMGB2 SETDB2 OLFM4 CHRNA5 DPP8 RBM17 ERC1 HDAC5 RNF123 JAG2 PDE8A BRIP1 HNRNPF SUGT1 LEMD3 DEFB132 RBM25 ATAD2B TFCP2L1 EXOC6 HCLS1 EIF4G2 COL24A1 ZNF622 CLSPN UBTF SCN9A RESF1 CECR2 CASZ1 CNBD1 ZNF428 MTLN RBM23 TCERG1 PUS3 ARFGEF1 ZBTB3 RNF103-CHMP3 SALL2 BRPF1 SP8 SRCAP TOPAZ1 MMP10 SMARCC1 SH3TC1 HNRNPH2 PTCD1 ATF5 SLC4A1AP MASTL CNTNAP4 RBM6 SMARCA5 UTP14A TRIM27 ATP2B4 G3BP1 CHD1L ZBTB7B PELP1 BTBD8 BCAN RAD17 TNS1 LTBP4 AAMP GNL3L ZNF219 CENPQ ITPK1 IFIT2 DCAF8L1 NIM1K YDJC BCCIP RUNDC1 RLBP1 CCDC88B DIAPH1 TTF1 KCP CCDC88A GYS1 ATP2B3 PNMA6E FBXO3 PSMD1 RBFOX2 CT47B1 GOLGA6L2 MINPP1 ITSN1 BCL11A CCDC136 DENND2A C9orf78 NEUROD1 TRPM3 NLGN1 ZBTB47 SRPK2 LRRC37A FCHSD2 TAF5L PPARGC1B SLC10A5 SLX4 STARD3NL SF3B2 PDE6B TTBK1 TTC39A ARMH2 RFC4 SUSD4 COPRS PDS5A MIGA1 FBXO41 PUM3 ANKRD18B IRS4 ZBTB22 PTPRC OS9 ALDH1L1 PANK1 PALM2AKAP2 LIN28A EIF4A2 CCDC102B PPRC1 FGFR2 PNN NLGN2 APBA3 FMNL2 CABP2 CCDC24 ZC3H12C RSF1 ATP5MF-PTCD1 SLC15A2 DCTPP1 ZPR1 IFT38 MAST2 TNFRSF11A CC2D2B KCNQ4 MTX1 BAZ1A FLAD1 SLC16A10 BICRA LRATD2 P3H3 GRM8 PIGB CNBP MYH3 COL11A2 ESRP1 RGS17 RWDD1 GOLGB1 LY75-CD302 CD2AP FOXO4 GCC1 PRELP EEF1AKMT4 MYT1 QTRT2 TTLL6 CIC INTS3 SERPINB2 SCRIB RSBN1L KLHL34 RTKN2 TRIM52 ANO8

Column: Table1.XLSX-A_DEG_List-Symbol
Genes (222): C1QB TMA7 CD44 GPR65 VCAN GCH1 GOLIM4 NEDD9 ADORA3 SAT1 CHI3L1 MGP CCND2 NDNF UACA PHC3 SLC6A6 ASXL1 STC1 RND3 CLIC5 NCKAP1L PARP14 CD93 PDCD6 DAP GM2A SERPINA3 RPL38 F3 CSTA NCF2 NECTIN3 DDR2 TGFBI FBLN5 SPX RGCC STOM ETNPPL EPC1 ZNF532 NFIX CCL2 NKTR FAT1 IFIT3 CCNL1 DTNA MED13L SRGN ELK3 FUT9 ZC3H6 KCNA3 SSPN HPSE2 FLNB RASGRF2 LMAN1 HAVCR2 SOAT1 CSGALNACT2 BBOX1 SND1 CXCL16 B2M ELK4 MLC1 ABCC9 RPS6 GAB2 ZFP36L1 MAN2A1 IGFBP4 RPS11 TBC1D1 XRN1 APLNR CEMIP TNFRSF1A EHD2 AQP4 EPS8 DUSP22 RPL27 TCF7L2 TJP2 OLR1 REEP3 SGK1 ICAM1 PIK3CG EVI2B GPNMB STK33 C1orf162 OSBPL11 SLC18B1 TYROBP PSD2 PPP4R3A LITAF LGR4 TSPAN14 LAMA2 CREBZF AMOT CDK5RAP2 ABHD4 TLR2 DHRS3 MAPK4 RASGRP3 CD163 HYCC1 THBS2 PECAM1 IFIT2 LASP1 CLDN11 HDGFL3 RFTN2 PDPN SMOC1 PHLPP1 IGSF6 LUZP2 TNRC6C INPP5B SYTL4 PADI2 SEC14L2 FBLN1 ALPK1 DSC2 BGN WWTR1 AIF1 APOLD1 ERBB4 HVCN1 CYP4F11 HCLS1 HERPUD2 TREM2 TMT1A ZNF577 TCIM SLC2A1 C3 MYH9 MAB21L2 ANGPT1 PTPRC FN1 USP1 ITPKB TIGD7 BTG2 BCOR CYBB LRIG1 CXCR4 FKBP14 SYT17 MEF2C SERPINB6 NQO1 SHISA6 GAS7 HMGB2 EED EMP1 RGS1 AQP1 GSDME NT5E AHCYL1 CDK2 ABCA1 FGL2 TLR5 COL12A1 RPL37A INO80D THBS4 COX7A1 IFI16 MLH3 ZNF506 MARCHF3 AHCTF1 CBFB CDH11 CD86 NTM ENTREP1 CRABP1 MAGT1 RHOC DOCK4 GIMAP4 ZNF880 C3AR1 EMP2 SCMH1 SLC14A1 MTMR11 TXLNG MYO1E APBB1IP FNIP1 DAPK1 ST13 EPB41L2 GJA1 PHF12 MXI1 LRCH3 CP THOC1

Column: Table1.XLSX-Q_RNAInter-Protein
Genes (53): HNRNPA0 SH3GL3 CELF5 KHDRBS2 RBMS1 SRSF2 SRSF11 PABPC5 TP53 HNRNPCL1 SNRNP70 DAZAP1 IGF2BP3 PABPC1 ITFG2 KHDRBS1 CBX7 CPEB2 RBMS2 ZG16B YBX1 RPS6KA3 PTBP3 IGF2BP1 RBM41 SF3B4 ELAVL1 TRA2A YTHDF2 CPEB4 FUBP1 PCBP2 RBMS3 DAZ3 HNRNPD CPEB1 U2AF2 G3BP2 CELF1 KHDRBS3 SRSF10 TIA1 RBM38 YBX2 NOVA1 TRNAU1AP PUF60 RBM24 PTBP1 RBM22 HNRNPK PRR3 EGFL6
